Paper: PMC11919198
Source: Rummagene, which extracts columns of genes from supplementary tables. Genes are given as human symbols even where the study used another organism, and not in the table's order.

Column: HUMU2024-6165547.nxml-Table_1-Gene_abbreviation
Genes (44): SLC9A3, PPP2R1A, EDNRA, DCTN4, HMOX1, PTPA, TLR5, KRT19, SNAP23, SLC26A9, GCLC, ADRB2, SLC11A1, MUC5AC, TNFRSF1A, IL10, DNAH14, ABCC1, CHI3L1, TMC6, GSTT1, APIP, IFNGR1, DEFB1, MBL2, MIF, DNAH6, SCNN1B, AGER, C3, STX1A, TNFRSF1B, TAS2R38, FAM13A, DNAAF3, ACE, TLR1, LTA, SLC6A14, SCNN1D, HFE, STAT3, TLR2, CAV2

Column: HUMU2024-6165547.nxml-Table_2-Gene_abbreviation
Genes (21): PRSS1, TCF7L2, PRSS2, CHI3L1, CASR, MSRA, SERPINA1, PTMA, SLC9A3, ATP12A, ADRB2, HFE, IGF2BP2, GSTT1, CTRC, CDKAL1, CYP11B2, SLC6A14, ADGRL3, NCKAP1L, SLC26A9

Column: HUMU2024-6165547.nxml-Table_4-System
Genes (11): TLR5, DEFB1, GCLC, SCNN1B, TNFRSF1A, GSTP1, MIF, GSTT1, IL10, MBL2, SERPINA1
